Paper: PMC8629801
Source: Rummagene, which extracts columns of genes from supplementary tables. Genes are given as human symbols even where the study used another organism, and not in the table's order.

Column: 18_2021_Article_4011.nxml--Genes
Caption: channels and transporters causes GI mucosal injury, such as bicarbonate and mucous layer destruction [**1**]  The pathophysiological role of ion channels and transporters in gastrointestinal mucosal diseases is mentioned in this reviewAE2DRAClC-2ClC-3CFTRAQP3AQP4AQP8NHE1NHE2NHE8KATPKir6.1KV7.1KCa3.1
Genes (14): AQP3, AQP4, AQP8, CFTR, CLCN2, CLCN3, KCNJ8, KCNN4, KCNQ1, SLC26A3, SLC4A2, SLC9A1, SLC9A2, SLC9A8

Column: 18_2021_Article_4011.nxml--Other_name
Genes (9): AQP3, AQP4, AQP8, CFTR, CLCN3, SLC26A3, SLC9A1, SLC9A2, SLC9A8
